Paper: PMC11790351
Source: Rummagene, which extracts columns of genes from supplementary tables. Genes are given as human symbols even where the study used another organism, and not in the table's order.

Column: JCMM-29-e70397-s001.docx-1-Target_gene
Genes (5): ACTB, CDH1, MMP16, RBM6, ZEB1
